Paper: PMC12027391
Gene lists read by software from the paper's tables and supplementary files (Rummagene). Names were converted to human gene symbols, whatever the organism studied; row order is not kept.

Column: ijms-26-03506.nxml-Table_1-Unnamed_0
Genes (9): F9 F10 F3 F8 ATP5PF F2 F5 F11 F7

Column: ijms-26-03506.nxml-Table_2-Target
Genes (27): STAT3 MET HDAC1 CDK4 MAP2K1 HSP90AA1 MDM2 IGF1R CDK2 SRC RARB CDK1 AKT2 IGF1 EGFR KDM1A ERBB4 AKT3 JAK3 MAPK14 PIK3R1 RARA PIK3CG CCNA2 SIRT1 PTPN11 JAK2
